Paper: PMC8935821
Gene lists read by software from the paper's tables and supplementary files (Rummagene). Names were converted to human gene symbols, whatever the organism studied; row order is not kept.

Column: 13071_2022_5232_MOESM7_ESM.xlsx-Tab_S5A-Unnamed_2
Caption: in E. granulosus HF samples and 45 (18 exclusive) in E. ortleppi samples, and 2**7**  Additional file 7: Table S5. Bovine proteins identified by LC-MS in E. granulosus and E. ortleppi HF samples
Genes (35): ACTB, AHCY, AHSG, ALB, ALDOA, APOA1, ASRGL1, CAPG, ENO1, FBP1, GAPDH, GPI, H1-2, H2AC6, HBB, HSPA1L, HSPA8, KRT1, KRT14, LCP1, LDHA, ORM1, PKM, PRDX1, PRDX5, SCN2A, SERPINC1, STRBP, TF, TPI1, TTN, TUBB, TXN, VIM, YWHAG

Column: 13071_2022_5232_MOESM7_ESM.xlsx-Tab_S5B-Unnamed_2
Caption: in E. granulosus HF samples and 45 (18 exclusive) in E. ortleppi samples, and 2**7**  Additional file 7: Table S5. Bovine proteins identified by LC-MS in E. granulosus and E. ortleppi HF samples
Genes (37): ACTB, AHNAK, ALB, ANXA1, APOA1, CAPG, CAT, CKB, ENO1, FBP1, FLNA, GAPDH, GPI, GSN, GSTA3, H1-2, H2AC6, H2BC11, HBB, HK3, HSPA8, HSPB1, KRT1, LCP1, LDHA, LGALS1, LGALS3, PGD, PGK1, PKM, PRDX1, SCN2A, TPI1, TUBB, TXN, VIM, YWHAG
